Paper: PMC10585349
Gene lists read by software from the paper's tables and supplementary files (Rummagene). Names were converted to human gene symbols, whatever the organism studied; row order is not kept.

Column: main.nxml--Unnamed_0
Caption: The Coefficients of the 13 prognostic IRGs in this regression model are shown in **Table 3**  The Coefficients of each gene of the present regression modelGDF7TNFRSF19TNFRSF4OLR1CHGBDKK1CD19NR0B1TNFRSF9CXCR2SCGB3A1SAA2GRP
Genes (40): DKK1 NR0B1 OXT SCGB3A1 TFRC GDF7 CCL26 SPP1 SLC11A1 IL21 GAST IL38 FGF14 CALCA HTN1 MPO SFTPA2 PCSK2 STC2 DES OLR1 BLNK ULBP2 CGB2 NTF3 CHGB CD19 INHBA ACTA1 PPARG IL34 CD79A CXCL13 AQP9 TNFRSF18 PTX3 TNFRSF4 FAM3D AVPR2 TNFRSF19

Column: main.nxml--Gene
Genes (13): OLR1 NR0B1 DKK1 CD19 GDF7 TNFRSF4 CHGB TNFRSF19 SCGB3A1 TNFRSF9 GRP CXCR2 SAA2
